Paper: PMC12017221 (part 4 of 4)
Gene lists read by software from the paper's tables and supplementary files (Rummagene). Names were converted to human gene symbols, whatever the organism studied; row order is not kept.

Column: 5566180.f1.pdf-114-RSPO3_1
Genes (77): ADAM23, ADIPOQ, APOB, ARHGAP36, ARHGEF10, ARL4D, ATXN3, B2M, C1orf56, C5, C6, CAPNS1, CCK, CD14, CDH15, CHI3L2, CHL1, CHST15, CPXM1, CRYBB1, CUL3, DAPK2, DAPP1, DEFB104A, DTD2, ECH1, EGFR, ENTPD1, EPHA10, ERN1, FCN1, FCN2, FETUB, FGFBP1, FOLR2, FOXRED1, FSTL5, GALNT13, GCA, GFUS, GRAMD1C, HDAC2, HMBS, HMGCS2, HRC, IAPP, IDI1, INSL5, LRIG3, LRRC4C, MANBA, MAP2K4, MAP2K6, MFAP2, MGAT4B, NLGN2, NT5C2, NT5C3A, NUDT2, OBP2B, OLFM2, PMM1, PRTN3, S100A12, SEMA4D, SERPINA9, SERPINB8, SHBG, SIRPB1, SLC22A16, SLITRK3, SPINK1, TEX29, TIE1, TMUB2, TNFSF12, VTA1

Column: 5566180.f1.pdf-115-PSD2_1
Genes (77): A4GNT, ACADSB, ACP2, ALPL, ANGPTL4, ATP1B1, ATRN, BCHE, C3, C4BPA, C7, CAPG, CFD, CPQ, CSTL1, DIABLO, DPEP1, DVL2, EDIL3, EFNA5, ERAP1, FAM3B, FGFR1, GCLM, GLO1, GNLY, GOLM2, GSTM1, GSTT1, GZMA, HBB, HEBP1, IGFBP5, IL12RB1, IL7R, KNG1, LILRA5, LMAN2L, MAN1C1, MAP2K2, MAPK3, MMP10, NAALAD2, NEGR1, NID2, NTRK2, NXPH1, OXT, PILRA, PLA2G12B, PLOD3, PRSS2, PSMA5, PTK7, PTPRJ, RAB27A, RAB2A, REG4, RETN, RGMA, SEMA3E, SERPINH1, SIAE, SIRT2, SPARC, SPINK4, SPTLC1, SRGN, SRSF6, ST13, STIM1, SVEP1, TFPI2, TIRAP, TMEM132A, TNFRSF1A, TRIM3

Column: 5566180.f1.pdf-116-SERPINF1
Genes (77): APLP1, APRT, ARL5B, ASGR1, ASPN, BID, CA8, CAMK1, CBR1, CD300C, CD59, CLC, CMPK1, CNPY3, CR2, CREG1, CRNN, CRTAC1, CTSA, CXCL1, DCUN1D3, DNAJB12, ECI1, ENPP2, FAIM, FAM177A1, FAM234B, FCGR2A, FCGR3B, FCN2, FOLR3, FSTL4, FUT3, GDF15, GPC1, GSN, GSTT2B, GZMM, HPSE, HSP90B1, ICAM1, IGFALS, IGFBP3, IGFBP4, IGLON5, IL17B, IL20RA, IL22, MASP1, MDGA1, MMP9, MPO, MSMB, MYZAP, NT5E, NT5M, OMG, PCNA, PDCD5, PF4V1, PGRMC1, PIGR, PLA2R1, PLXNC1, PNLIPRP2, POMC, PPP1R1A, PSMD7, PSME2, RARRES1, SPINK9, TEC, TFPI, THBS1, TMEM9, TST, VCAM1

Column: 5566180.f1.pdf-117-Apo_L1
Genes (40): ACYP2, AGTPBP1, ART4, ASPG, BATF, BST1, C14orf180, CAMK2D, CCDC80, CCL25, COPS7B, FAM3D, FCER2, FGF22, FGL1, HGFAC, IGFBP7, IGSF3, ITIH5, LAD1, LCN1, NIT2, NMRK1, NPLOC4, NPS, OTC, PCDH9, PDE5A, PIP, PLEK, QDPR, RELL1, S100A13, SFTPB, SSU72, SULT1B1, TBXAS1, TNFRSF11B, TPMT, TWSG1

Column: 5566180.f1.pdf-117-APOL1
Genes (75): ACAA1, ACYP2, AGA, ARFIP1, ART4, BATF, BST1, C14orf180, CAMK2D, CCDC134, CCDC80, CCL25, CDH5, CLEC12A, COPS7B, CROT, CSF3, DEFB112, EPHA2, EPHB4, FAM171A1, FAM20A, FAM3D, FCER2, FGF22, FGL1, GAP43, GCG, GSR, GZMK, HGFAC, HSPG2, IGFBP2, IGFBP7, IGSF3, IL6R, ITIH5, LAD1, LCN1, NCMAP, NIT2, NMRK1, NPLOC4, NPS, OTC, PCBD1, PCDH9, PDE5A, PIP, PIP4K2A, PLEK, PLG, POMC, PTP4A1, QDPR, RCAN1, RELL1, S100A13, SCARF2, SFTPB, SH3BGRL3, SNCA, SORD, SSU72, SUB1, SULT1B1, TBXAS1, TLR1, TNFRSF11B, TNXB, TPM4, TPMT, TWSG1, VEGFA, ZFYVE27

Column: 5566180.f1.pdf-118-MPIF-1
Genes (41): AGR2, ATP5PF, BOC, EFEMP1, ENDOU, ENPP7, FCRL3, FKBP2, FSTL3, GBP2, GNPTG, GOLM1, IGFBP1, LDHA, LECT2, LRPAP1, LTBP4, MAGI2, MAPK1, MMP13, MREG, MZF1, NADK, NBR1, PAWR, PCSK1, PDGFD, PHPT1, POFUT3, PRG3, PTGFRN, PTH, RBM17, RCN3, RSPO1, SPINK5, SRA1, STMN2, STMN3, TFF1, VAT1

Column: 5566180.f1.pdf-118-CCL23
Genes (76): ADAM9, AGR2, AGT, AKR1C4, AKT2, ATP5PF, BOC, CAMP, CAT, CCDC50, DEFB121, DNAJC18, EFEMP1, ENDOU, ENPP7, FAM151A, FAM20B, FCRL3, FKBP2, FSTL3, GBP2, GM2A, GNPTG, GOLM1, GSTA1, H2BC21, IGF1R, IGFBP1, IRF3, ITM2C, KREMEN1, LAP3, LDHA, LECT2, LGALS3BP, LRPAP1, LTBP4, MAGI2, MAPKAPK2, MDH1, MMP13, MREG, MZF1, NADK, NBR1, PAWR, PCSK1N, PDGFD, PHPT1, POFUT1, POFUT3, PRDX6, PREP, PRG3, PTGFRN, PTH, RBM17, RCN3, RNASE2, RNGTT, RRM2B, RSPO1, SIGLEC12, SPINK5, SPINK7, SRA1, STMN2, STMN3, TFF1, TICAM2, TMEM132C, TNFAIP8, UBLCP1, VAT1, WARS1, XXYLT1

Column: 5566180.f1.pdf-119-41
Genes (40): ASF1A, ATL2, CHST4, CRH, CRTAM, DCP1A, EPHA4, ERAP2, ERO1B, ETFA, FSTL1, HAVCR2, HBZ, IDS, LEMD1, LIPN, MAP3K3, MFAP5, MMP19, MMP7, NPR2, NPTX2, NTM, NTNG1, PA2G4, PDE5A, PGM2, PRKCA, RAG1, RNASE3, S100A11, S100A16, SLPI, SMAD1, STAP1, TLR5, TPST2, UPP1, VAMP7, WFDC2

Column: 5566180.f1.pdf-119-EPB41
Genes (75): ACY1, ADAMTSL2, ADGRE5, ADI1, ANXA4, APOF, ASF1A, BTD, CD163, CD33, CHST4, CKMT2, CPZ, CRABP2, CREB3L4, CRH, CRTAM, DCP1A, DPT, EPHA4, EPHA5, ERAP2, ERO1B, ETFA, FBLN1, FSTL1, GSTO1, GUCA2B, HAVCR2, HBZ, IDS, IL25, INHBB, KIR2DS2, LCP1, LEMD1, LGALS2, LIPN, MAP3K3, MFAP5, MICOS10, MMP19, MMP7, MRPL21, NANS, NOG, NPTX2, NTM, NTNG1, OGN, PA2G4, PCYOX1, PDE5A, PGM2, PPA2, PRKCA, RAG1, RNASE3, RPS6KA1, RTN4IP1, S100A11, S100A16, SCT, SLPI, SMAD1, SPON1, STAP1, STX7, TAFA5, TF, TLR5, TPST2, UPP1, VAMP7, WFDC2

Column: 5566180.f1.pdf-120-EBI3
Genes (74): ABL2, ACAN, ACP5, ADGRF5, APMAP, APOH, ASIP, BDNF, C9, CA13, CD68, CDSN, CFH, CHST9, CNN2, CNTN2, COL15A1, CST6, CTSS, CXCL12, DNAJC17, ECI2, ENPP5, EPHB2, F8, FAH, FAM3B, FN1, GGH, GIP, GSTM3, HSPB6, ISOC1, ITGB7, IVD, KAZALD1, KLC1, KRT1, LRRC4B, MICB, MPZ, NDUFS4, NGFR, NRBP1, OLFM3, OVCA2, PCNP, PDGFA, PEF1, PEX14, PFKM, PGLYRP1, PKM, PNLIPRP1, POMGNT2, PRSS57, PSG3, RACGAP1, RNASET2, RTN4R, SCGN, SDSL, SERPINE2, SFTPD, SIRPA, SNPH, STAMBPL1, STC1, TAC1, TAPBPL, TEPSIN, TLR3, TXNDC5, VAV1

Column: 5566180.f1.pdf-121-KCNAB2
Genes (77): ADH5, ADK, ADPRS, ALDH3A1, AMH, ANGPTL1, ASCC1, ATAD1, ATP5PF, BMP1, C1GALT1C1, CASP3, CCNH, CD59, CDCP1, CDHR5, CHIT1, CLGN, CNTN1, COLEC11, CRIPTO, CSAG1, DNAJC18, EFEMP1, EIF1AD, EPHA2, EPHB1, FCMR, GBP2, HGFAC, HTN1, IGSF3, IL7, KIF3A, KIR2DS2, KITLG, LCT, LEFTY2, LEPR, LMAN2, MXRA8, NAP1L4, NCAM1, NEK7, NNMT, NQO2, NUCB1, NUDT1, PARP1, PCDHGA1, PDIA5, PRPSAP1, PSAPL1, PTH2, QPCT, RAB2A, RSPO4, SAA2, SEMA4A, SERPINA11, SERPING1, SFRP4, SH3BP2, SLAMF6, SRI, STAT3, TBC1D5, TEK, THBS2, TIGIT, TIMP4, TMEM230, TWSG1, UBASH3B, ULK3, UPP1, YBX2

Column: 5566180.f1.pdf-122-TIM-4
Genes (41): ADGRE2, ASB9, C2, C6, CAPG, CD14, CD46, CLIC5, COX6C, DAG1, DHX58, DKK2, ERAP1, GAA, GATM, GEM, GRHPR, HABP4, HAGH, HINT1, IGF1, MDGA2, METAP1, MFAP4, MFGE8, MTHFSD, MUSK, NELL2, NUDT5, NXPH1, PGM1, PHEX, PRG4, RAB21, SAR1A, SAXO6, SLC30A5, SNX1, TBCA, TBCE, TESC

Column: 5566180.f1.pdf-122-TIMD4
Genes (77): ABRAXAS2, ADGRE2, ALDOC, APLP1, APOH, ASB9, BPIFA2, C2, C5orf46, C6, CAPG, CCL11, CD14, CD46, CDKN2D, CLIC5, COL6A3, COX6C, CPZ, CRAT, DAG1, DEFB110, DHX58, DKK2, ERAP1, ESS2, FAM20B, GAA, GABBR2, GATM, GEM, GRHPR, HABP4, HAGH, HBEGF, HINT1, IGF1, IL19, IL1R1, KLK11, KPNA2, LAP3, LDHB, LILRA6, MDGA2, METAP1, MFAP4, MFGE8, MICOS10, MTHFD2, MTHFSD, MUSK, NELL2, NME4, NPNT, NUDT5, NXPH1, PDLIM4, PGM1, PHEX, PNLIP, RAB21, SAR1A, SAXO6, SERPINA12, SLC30A5, SLITRK5, SNX1, ST3GAL6, TAGLN2, TBCA, TBCE, TESC, TMEFF1, TMEM70, TOR1AIP1, UBB

Column: 5566180.f1.pdf-123-AKR1B1
Genes (77): ACAN, ACP1, AKR7A3, ANXA5, AOC1, APMAP, APOC3, ARTN, ASAH2, BPIFB1, BTNL9, C1S, CACNB4, CCL22, CEACAM8, CES1, CHKB, CILP2, CLEC11A, CLEC4C, CNTNAP2, COL18A1, CRISPLD2, CRNN, CTSZ, DEFB121, DTYMK, EFNA3, EFNB2, EPHB6, EXTL2, F2, FABP3, GFRA1, GLTPD2, H6PD, HEXIM2, HK2, ICAM5, IL21, IL36A, ITPKA, LRRTM2, LSAMP, LTBP4, NR1D1, NUDCD3, PCBD2, PDRG1, PGK2, PLOD2, PMM1, POFUT1, PPID, PRND, PSME2, QSOX2, RAB31, RBP1, RBP7, ROBO2, SCGB3A1, SDF2, SHH, SIGLEC12, SIGLEC7, SLITRK4, SMIM9, SST, SSU72, TCEA2, TCP11, TNFRSF10D, TP53I3, TSG101, TXNL4B, VOPP1

Column: 5566180.f1.pdf-124-BPI_1
Genes (77): ACY1, ADGRE5, ADH4, ADPGK, AFM, AGR2, AMY2A, AP2A2, AZGP1, B4GALT1, BCL10, C1QTNF9, CAST, CD209, CD5L, CEMIP2, CFH, CNPY3, COLEC12, CREB3L4, CRYGD, DCLK1, DEFB1, DNAJA4, DPYSL3, EEF2K, EGLN1, ENO3, ERN1, FBLN5, FCGR2B, FKBP7, FUT5, GLUL, GOLM1, GSN, HDHD2, IDS, IL2RA, ITIH3, LGALS3, LGMN, LILRA5, LRIG3, LUM, MICA, MST1, NPTX1, NRCAM, OMD, PIP4K2A, PPARA, PPIL1, PSMB4, PTGR1, RNGTT, ROBO1, S100A14, S100A6, SECTM1, SEMA3G, SH3GLB2, SNPH, SNUPN, SOD3, SPOCK2, TAX1BP3, TBCB, TES, TFRC, TIE1, TMX3, TPSB2, UAP1, VEGFA, VNN2, VTN

Column: 5566180.f1.pdf-125-FAM3B_1
Genes (76): ABHD10, ABO, ACBD7, ADI1, AKR1D1, ALDH3B1, APOF, ARB2A, ARID1A, ASPH, C1orf226, C3, C8G, CCL16, CCL17, CCM2, CDH17, CHRDL2, COMT, CST6, CXCL5, DNAJB1, DNAJB4, DRGX, EVL, F10, F5, FCGR3A, FCRL6, GFUS, GGPS1, IBSP, IFNGR1, IGFLR1, IGLL1, IHH, ITGA2, KDR, LINGO1, LRP11, MANSC1, MAPK12, MASP1, MTHFS, NFKB1, NQO1, NRP1, PCSK2, PHGDH, PKDCC, PLOD3, PPIE, PRTN3, PTP4A1, RAG1, SAA1, SELE, SEMA4B, SLAMF8, SLC16A3, SLC6A16, SOD2, SPARC, ST8SIA4, STAR, STX2, THPO, TMED10, TNFAIP6, TNFSF15, TNFSF8, TPMT, TPST2, TREM2, TXNDC12, UCMA

Column: 5566180.f1.pdf-126-SRSF6_1
Genes (76): ADH6, ADIPOQ, AGR3, ALOX15B, ANGPTL1, APOA2, APOL1, ASAP2, B3GLCT, B4GALT7, BATF, BCAT2, BDH2, BST1, C1QL1, CAPZA1, CBR1, CELA1, CKS1B, CLEC2A, CNTFR, CNTN2, COMP, CPQ, CST4, CXCL16, FAHD1, FAM3D, FOXM1, IL17RA, ITM2C, KLK10, KLK7, KNG1, KREMEN1, LEP, LILRA5, LYZ, MATN4, MYL7, NLGN1, NLGN2, NPTXR, NTRK2, PARK7, PCOLCE, PDGFRL, PF4V1, PLTP, PPARGC1A, PRCP, PROK2, PRXL2A, PSAP, PSMB9, PTK7, RAB1A, RAB6B, RAD51, RALB, RELL1, RELT, SCUBE3, SDCBP, SERPINB13, SERPIND1, SPINK4, STX8, TMEM9, TNFRSF11B, TYRO3, UBE2N, UNC5D, VEGFD, WIF1, WWOX

Column: 5566180.f1.pdf-127-ICAM4_1
Genes (77): ACAT2, ACVRL1, ADGRF5, AGA, ANXA11, APOBEC3G, ARAF, ARRB1, CBLN1, CCL23, CCN4, CCS, CD68, CHI3L1, CLC, COL1A1, COL3A1, CRTAC1, CST5, CXCL1, CYRIB, DAPK2, EDN3, EGFR, EHBP1, ENPP5, ERCC1, F7, F8, FGFR3, FGR, FLT4, FMOD, FREY1, GLIPR2, GNLY, HERPUD2, IFI16, IGSF8, IL27RA, INHBC, IRF2, KPNA6, LILRA4, LMAN2, LRP11, MANEA, MANSC4, MCF2L, MEMO1, MMP9, MTRF1L, MYL3, NAGPA, NRXN3, NUDT12, PCDHAC1, PDK1, PILRA, PKP2, PPIC, PPP1R14A, PXDN, SEMA5A, SERPINA1, SIRPG, SPATA9, SPINT2, TGFBR3, TINAGL1, TMEM132B, TNR, TOX3, TPSAB1, UROS, VEGFC, WFDC1

Column: 5566180.f1.pdf-128-NTN1
Genes (76): ACADSB, ADSS1, ARSK, ASIP, BDNF, BMP7, C1QC, CA1, CAT, CCL21, CDNF, CLMP, CMBL, CPOX, CST1, CST2, CTSO, CYB5R2, DHX8, DKK3, DNAJC10, ENPP2, EPHA10, GAS6, GCA, GCLM, GPN1, GSTT2B, GUK1, HAPLN4, HBB, HOMER1, HPGDS, HS3ST4, IDI1, IGDCC4, IL16, KYNU, MAGEA8, MB, MDGA1, MPST, MRPL33, NAGLU, NT5DC3, OSM, PCSK1N, PI3, PLXNC1, POLI, POR, PRG3, PROS1, PTEN, PTPRU, RNPEP, ROR1, SERPINB4, SMAP1, SMNDC1, ST13, STAMBPL1, STIM1, SWAP70, TAFA5, TAPBPL, TG, TIMP1, TIMP3, TRIM3, UCN3, UNC5B, UROD, VSIR, VTA1, XDH

Column: 5566180.f1.pdf-129-ACBD6_1
Genes (77): AGRN, ALDOB, APOA5, ATF6, B3GNT2, BAG5, BCAR3, BUB1, CAMP, CBR3, COL6A3, CXCL6, DECR2, DEFB108B, DLL1, DOC2B, DSCAM, EPO, FAM163B, FAS, FN1, FSTL3, GOLM1, GZMK, HGD, HPX, HTRA1, ICOSLG, IDH1, IDUA, JAG1, KERA, KIFBP, KIRREL2, LAMC2, LAP3, LARGE1, MAPK13, MAPK9, MBD1, MMAB, MUC16, MYOC, NAXE, NMT2, NPTX2, NTRK3, PAPPA, PCDH9, PCYOX1L, PGLYRP2, PLXDC1, PLXNA4, PRKCA, PRKCSH, PRSS8, RNASET2, RTN4IP1, RTP4, SCUBE1, SERPINB8, SFTPB, SIGLEC12, SIGLEC5, SLAMF7, SPINK2, ST3GAL1, TCN2, TEX29, TFRC, TREML1, TTC9B, VPS25, WBP2, WFDC2, YWHAB, ZPBP2

Column: 5566180.f1.pdf-130-DCTD_1
Genes (77): A2M, ADA2, ALPG, ALPL, ANG, APOA1, ARG1, ARL3, ART3, C9, CD58, CDH7, CHRD, CLSTN1, CNN2, CNTN5, CRH, CSRP2, DECR1, DTD1, EPHA4, FAM171A1, FAS, FCRLB, FGFBP1, FGFBP3, FOLH1, FUT3, GCKR, GDF5, GFER, GLRX3, GM2A, H2BC26, HERC5, HSP90B1, IFNAR1, IL1R2, IMPDH1, ITPRIPL1, LGALS3BP, LRIG1, MAP2K2, MARCKSL1, MET, MGP, MRPL58, MX1, NID1, NMB, NT5C3B, PCLAF, PHPT1, PSG5, PYGL, QDPR, RECQL, RFK, RGMB, RMDN1, RPN1, SCARF2, SCP2D1, SEMA4D, SLIT3, SLITRK1, SULT4A1, SVEP1, TEPSIN, TGM2, THBS3, TLR2, TMEM9, TSTD1, VIT, WNK3, XPNPEP1

Column: 5566180.f1.pdf-131-Exosome_component_3
Genes (40): ACADM, ACOT8, ACTN2, ADH1B, ALCAM, BIN1, BOC, CRTAM, DEFA5, DPEP1, EDAR, EPHA7, FOLR1, GP5, GPC6, GRAP, GSTZ1, IDO1, IGFBP4, IL6R, IRAG1, ISOC1, LBP, LRP8, MMP13, PDGFD, PENK, PGLYRP1, PIANP, PLCG1, PPIH, REG1B, SEZ6L, SLPI, SPART, STMN3, UBE2F, UGDH, UNC5C, UST

Column: 5566180.f1.pdf-131-EXOSC3
Genes (77): ACADM, ACOT8, ACP6, ACTN2, ADAM22, ADH1B, ALCAM, ANXA1, BIN1, BOC, C4BPA, CADM1, CR2, CRTAM, CRYZ, CSF2RB, DEFA5, DPEP1, EDAR, EGFLAM, ENPEP, EPHA7, ERLEC1, EXOSC8, FKBP1B, FOLR1, GC, GP5, GPC6, GRAP, GRB2, GSTZ1, HRC, HS3ST3B1, HS6ST1, IDO1, IGFBP4, IL1RN, INHBB, IRAG1, ISOC1, KL, KRT1, LBP, LILRA2, LRP8, MAN1A2, MDK, MMP13, NT5C2, PARP1, PDGFA, PDGFD, PENK, PGLYRP1, PIANP, PLCG1, PPIH, PSAT1, REG1B, RPS6KA1, SELL, SEZ6L, SHANK3, SLPI, SMURF1, SPART, STMN3, SULT1A3, SUN5, TAC1, UBE2F, UBXN2B, UGDH, UGT1A6, UNC5C, UST

Column: 5566180.f1.pdf-132-CCL7
Genes (77): ALDH6A1, ALKBH3, ARHGAP36, BCAM, BCL2A1, BMPER, C6orf58, CACYBP, CCDC80, CCK, CCL15, CFB, COL20A1, COL2A1, CSF3, DCTPP1, DHFR, DTX3L, ECH1, EMC4, ENTPD6, EPHA5, ERP44, ESD, F11, FBLN1, FCN3, FETUB, FGF23, FKBP14, FOXRED1, GDI2, GGH, GOT1, GREM2, HAAO, HAPLN1, HAVCR2, HMBS, HOPX, HP, IL20RA, KLK14, LILRB1, LILRB5, MAN1C1, MMP2, MSR1, NANS, NCR1, NDRG3, NFASC, NMRAL1, NMRK1, NRXN3, NTS, NXPH2, OBP2B, OLA1, PAICS, PDE5A, PELO, PILRA, PLD3, POMC, PSMD9, RBL2, SAA4, SERPINB1, SERPINC1, SERPINF2, SPINK5, SPINK9, STARD5, TPM4, TREM1, ZG16B

Column: 5566180.f1.pdf-133-MRE11_1
Genes (76): AMY1A, ANXA2, APOL1, ARPC1B, ASL, B4GALT6, BAG2, BOLA3, C14orf93, CA6, CCL25, CCN5, CD177, CD248, CENPV, CFD, CHL1, CHST4, COL10A1, CPN2, CTSD, CYB5A, DARS2, DBI, DIABLO, DLL4, DSG2, ECI2, FAIM, FGF19, FGFR1, FLRT3, GKN2, GLIPR1, GP6, HAMP, HEXIM1, HGF, HNRNPDL, HPSE, IL12RB1, IL33R, ITCH, KLK8, KRT5, LDHA, LGALS4, LRRC32, LTB4R, MFAP2, MXRA7, NOG, NOTCH1, NRAS, NRXN1, PATE4, PGP, PGRMC1, PSMA5, PSMA7, PTGES2, PTH, PTPN4, ROR2, S100A11, S100A13, SEMA6A, SEPSECS, SERPINA9, SNAP25, SSB, STAP1, SYT8, TMEM106A, TNFSF12, VCAM1

Column: 5566180.f1.pdf-134-CDON_1
Genes (77): ADAM11, ADAMTSL2, ADH1C, AGT, ATF6B, C1QTNF3, C1orf56, CALCOCO2, CASS4, COCH, CRADD, CSRP3, CTHRC1, CTSB, DEFB104A, DERL1, DPEP2, DPT, EDIL3, EFNA5, EIF2B1, ENTPD5, EPHB4, ESM1, FCGR2A, FGFR2, FIBP, FTL, GLB1, GLO1, GP1BA, GPC3, GREM1, GSS, GSTP1, HBZ, HMOX1, HYAL1, IFIT3, IGFALS, IGFBP7, IL10RB, IL22, IL25, IL7R, ITIH2, ITPA, LHCGR, LTF, MAP2K6, MAP4K1, MIA, MMP1, MMP19, MRC1, MYOM2, NBR1, NET1, PA2G4, PCNA, PDCD6, PDCD6IP, PPCS, PRDX6, PRSS2, PZP, RBP5, RET, SLC22A16, SMPD1, SPINK1, TMEM132C, TMEM190, TNFRSF1A, VTI1A, WFIKKN1, ZFAND1

Column: 5566180.f1.pdf-135-CKMT1A
Genes (77): ACP5, ADM2, AKR1C3, AKR7A2, ALDH1A1, AMIGO2, ANGPTL4, ARHGAP45, ARHGEF10, BPNT1, C1R, C5, CAPNS1, CCL18, CCL19, CCN3, CD160, CD55, CFHR1, CHMP2B, CLEC1B, CLN5, CPA4, CPLX2, CRABP2, CRYBB1, CXCL11, CYTL1, DAPK1, DCXR, DLK1, DSC2, ECM1, EMILIN3, FAM234B, GALNT13, GDF15, GNRH2, HIF1AN, HRG, IGFBP2, IL15RA, KAZALD1, KIAA2013, KIT, LRP10, MAP1LC3B, MICB, MMP10, NEGR1, NME2, NMI, NRP2, NUDT9, PCSK1, PCSK9, PEBP1, PLEKHA1, PMVK, PPA2, RTN4R, SDCBP2, SGK3, SH3BGRL3, SIGLEC14, SORCS1, SORD, SPINT3, ST8SIA6, SVIP, TALDO1, TICAM2, TLL1, TNFRSF19, TNXB, UBE2C, YBX1

Column: 5566180.f1.pdf-136-GFRAL_1
Genes (77): ABLIM3, ACYP2, ADAMTS5, APCS, AXIN2, BCHE, CD14, CD300A, CD7, CD72, CHGB, CLEC4G, CNDP1, CPB1, CPM, CRISP2, CX3CL1, CYB5D2, DNAJC17, EGF, ENDOU, EPHA1, FCN2, FCRL4, FGF22, FUT8, GAP43, GLRX2, GNPTG, HDAC2, HSF1, IL20RB, ISLR2, JTB, KIR2DL4, KRT20, LDLRAP1, LILRB4, LPO, LRRC15, LYPD3, MAN2B2, MGAT4B, MRPL21, MZB1, NADK, NCMAP, NHEJ1, NID2, NT5C3A, OLFM2, PACSIN1, PDHX, PLAT, PLAUR, PMM2, POGLUT1, PPP2R5A, PRSS1, PTN, PTPRS, RAB22A, RETN, SEMA4C, SERPINA3, SIGIRR, SLAMF1, SNCA, SPON2, STAMBP, STC1, SULT1B1, SVEP1, TLR5, TNFSF14, TRIO, TXNDC15

Column: 5566180.f1.pdf-137-SLITRK3
Genes (77): ABL2, ADAM9, ART4, ATOX1, BTNL8, C1QTNF5, CA9, CBL, CCDC134, CD5, CLEC3B, CNN1, COL28A1, CPXM1, CRP, CTRB2, DLK1, ELANE, EVA1C, FAH, FAM151A, FASN, FCGR3B, FKBP4, GFAP, GPC1, GSR, GSTM3, HNRNPAB, HS6ST2, HSPA13, IFNL3, IGFBP1, IL11RA, IL1RAP, ING4, KIR2DL3, KLB, LAMTOR2, LIFR, LILRB2, MAP2K1, MDH1, MMP12, MYZAP, NT5C, PCSK7, PDCD1LG2, PDE5A, PLXNB2, PNLIPRP2, POMC, PTPRJ, RBP4, RNASE1, RNASE4, RPIA, RPS7, RRM2, RSPO3, SEMG1, SERPINH1, SIGLEC6, SOST, SPHK1, SPON1, SPP1, SPTLC1, TFPI, TNFRSF21, TPPP2, UNC5B, USP8, VBP1, VSIR, VWA1, ZYX

Column: 5566180.f1.pdf-138-UBCP1
Genes (44): ANXA7, ARF4, ASGR1, BAGE3, CCL14, CD8A, CEL, DBNL, DKK1, ENPP7, EPHB2, FABP2, FCER2, FCN2, FOLR3, FSTL1, IGFBP5, INSL5, INSR, LOXL3, LY75, LY9, LYVE1, MBL2, MZF1, NDST1, NPS, NRG1, NTM, OTC, PAK6, PFDN5, POGLUT2, PPA1, RAB26, RBM17, REG4, RGS19, RRAS2, SCO2, SEPTIN11, SFRP1, SMAD1, TGM3

Column: 5566180.f1.pdf-138-UBLCP1
Genes (77): AASDHPPT, AK1, ANGPT1, ANXA7, APP, APRT, ARF4, ARFIP2, ASGR1, B4GALT2, BAGE3, BMP6, CA11, CCL14, CD8A, CDH11, CEL, CHST12, COL15A1, COLGALT1, CSGALNACT2, DBNL, DKK1, DSG3, ENPP7, EPHB2, FABP2, FBP2, FCER2, FCN2, FHIT, FOLR3, FSTL1, GFRA2, IGF2R, IGFBP5, IL12B, IL17RD, INSL5, INSR, LANCL1, LANCL2, LCN2, LOXL3, LRRTM4, LY75, LY9, LYVE1, MBL2, MLN, MZF1, NAALAD2, NDST1, NPS, NRG1, NTM, OTC, PAK6, PFDN5, PKLR, POGLUT2, PPA1, RAB26, RAD51D, RBM17, REG4, RGS19, RRAS2, SARS2, SCO2, SEMA6B, SEPTIN11, SFRP1, SIRT3, SMAD1, TGM3, THBS1

Column: 5566180.f1.pdf-139-TNC
Genes (76): ACAT1, ACOT13, ACP2, AGRP, ALB, AMBP, APOC1, ARL4D, ASRGL1, BID, C16orf54, CKMT2, CRLF1, CSRP1, CST7, CTSA, CTSH, DCTN6, DEPP1, DGKB, DKKL1, DNAJB12, DUSP28, DVL2, ELMO1, EPB41L1, ETS2, FAM171B, FH, FTCD, GABARAP, GHRL, GPCPD1, GRN, GSTM4, HADH, HEXB, HS3ST3A1, HS6ST3, IFNLR1, IGLON5, INPP5B, KIR2DL5A, KNG1, LRP12, LRP4, MAPKAPK5, MFAP5, MTHFD1, NAIF1, NDUFS4, OLR1, PECR, PIK3CG, PLA2G12B, PLA2G2A, POLD4, POLM, PSG4, RAB27A, RAB3D, RACGAP1, RAP1GDS1, RARRES1, S100A12, SNRPB2, SPARCL1, SPATA20, STXBP6, TCL1A, TFPI2, TIRAP, TLR1, TMEM132A, TMUB2, TSSC4

Column: 5566180.f1.pdf-140-DC-SIGNR
Genes (44): CCL28, CCL8, COL11A2, CRHBP, CXCL10, DCP1A, DPY30, ENTPD1, ERAP2, FABP1, FADD, FTMT, GALP, GRID2, HNF4A, IGFBP3, IL17B, INHBC, KIN, LCN1, LIPN, LZIC, MAPK3, MMP8, MYG1, NIT2, NPTN, OSMR, PARVA, RALA, RCN1, RHOC, RIPK2, RNASE3, RRM1, RSPO1, SERPINA5, SMTN, STMN2, TFF1, THSD1, TPP1, VWA2, WNT5A

Column: 5566180.f1.pdf-140-CLEC4M
Genes (77): A4GALT, AKT2, ANOS1, APOM, CACNA2D3, CCL28, CCL3, CCL8, CD33, CDH5, CFI, CFL2, COL11A2, COL6A1, CREBBP, CRELD1, CRHBP, CXCL10, DAP, DCP1A, DNAJB9, DPY30, ENTPD1, ERAP2, F13B, FABP1, FADD, FTMT, GALP, GHRL, GNPDA1, GRID2, HDGFL3, HNF4A, HNRNPH1, HSPG2, IGFBP3, IL17B, IL3RA, ILK, INHBC, KIN, LCN1, LILRB3, LIPN, LZIC, MAPK3, MMP8, MYG1, NIT2, NPTN, OLFM3, OSMR, PAPSS1, PARVA, PRDX3, PSMB1, PTGDS, PTHLH, RALA, RCN1, RHOC, RIPK2, RNASE3, RRM1, RSPO1, SDF2L1, SERPINA10, SERPINA5, SMTN, STMN2, STX1A, TFF1, THSD1, TPP1, VWA2, WNT5A

Column: 5566180.f1.pdf-141-NBL1
Genes (77): ADAM23, AMY2B, ANXA2, APOA4, ARSB, ASF1A, ATP1B1, BOLA1, BRICD5, BTD, CD200R1, CD300C, CD48, CFHR4, CLEC11A, CNRIP1, CNTN4, COX7A2L, DDAH1, DKK4, DLK2, DPP7, EIF2S1, ERO1B, F10, FAF2, FAM3B, FBP1, FGG, GCG, GMDS, GPNMB, GXYLT1, HIBCH, HOMER2, IGF1R, IL36R, IRAK4, IVD, KISS1, LAYN, LCP1, LECT2, LGALSL, MAGI2, MFNG, MIF, MPPED2, NETO1, NPLOC4, OGN, OXT, PCDHA4, PDGFRB, PDXK, PFKM, PIR, PLEKHA7, PRSS57, PTPRD, RCAN1, RCN3, REG3G, REN, RPS27A, S100A16, SERPINE2, SMOC1, ST6GALNAC6, TCN2, TGFBI, TNFAIP8, TPST1, TRDMT1, TREML2, TST, VWF

Column: 5566180.f1.pdf-142-CHI3L2
Genes (77): ADH7, AKR1C4, ANTXR2, ANXA4, APLP2, APOB, ASPRV1, ATP13A1, ATP1B2, BGN, BPGM, C14orf180, CCDC126, CDKN1B, CFHR5, CLPSL1, CLSTN2, COMMD9, CPNE1, CR1, CRIP1, CUL3, DLX4, DNAJB6, DNPH1, DYNLL2, DYNLT3, EBAG9, EHD4, FLRT2, FRZB, GHR, GMPR2, GSTM1, GZMM, HAVCR2, HMGCS2, LGALS2, LGR4, LRRC4C, MAGEA10, MAP1LC3A, MAP2K4, MAPRE2, MATN2, METTL24, MFAP2, MRC2, MREG, MVD, NCAN, NDE1, NUDT2, OMG, PCBD1, PCDH10, PCDHGA10, PEAR1, PGM2, PNP, POGLUT3, PPY, PREP, PRSS3, RAD23B, RIDA, RIPK2, RNASE2, SCIN, SEMA3E, SPOCK3, TFF2, TGFB2, TIMP2, TLE5, VAV1, ZFYVE27

Column: 5566180.f1.pdf-143-RSPO3_1
Genes (77): ACAA1, AHSG, ALAD, ALDH2, APOL3, ARFIP1, ATRN, BCAN, BMP4, CA8, CBLIF, CD163, CD274, CGREF1, CINP, CLIC2, COL9A1, COPS7B, CREG1, CROT, DDR2, DDT, DYNLRB1, ENG, ENGASE, ENPP6, ERBB3, FAM174A, FCRL1, FLT1, FOXG1, FSTL5, GBP1, GPT, HP, HPCAL1, JPT1, LEAP2, LIMA1, MAPK8, MAX, MCL1, MMP7, MTX2, NAT14, NCAM2, NEFL, NEGR1, NOTUM, OLFM1, PDGFD, PDGFRA, PGD, PGLS, PMEL, PNKP, PPP3R1, PSMD7, PTGFRN, PYY, RRM2B, SELENOM, SELP, SEMA7A, SERPINA7, SERPINB5, SH3BGRL2, SIRPA, SPA17, SPRN, SUB1, TBPL1, THG1L, TMEM132C, USP15, WFIKKN2, XXYLT1

Column: 5566180.f1.pdf-144-PTN9
Genes (47): ADH1A, ALDH5A1, AP1G2, ATXN3, BPHL, BTC, CBLN4, CELA2A, CETN3, DEFB4A, FKBP2, FOXJ2, GIP, HAVCR1, HEBP1, IAPP, KYAT3, MANBA, MAPK1, MARK3, MATN3, MLF1, MMP16, MSMB, MSMP, NAGK, NCF2, NEO1, NPL, NT5M, NTM, PAWR, PDCD5, PIP, PRL, PTGR3, RARRES2, RASA1, RGMA, RGS18, SCN2B, SFTPD, SLIT2, SUMO3, TNFRSF17, VAT1, ZNF592

Column: 5566180.f1.pdf-144-PTPN9
Genes (77): ADAM32, ADH1A, AKR1A1, ALDH5A1, AP1G2, ATXN3, B3GNT8, BPHL, BTC, CBLN4, CCL24, CELA2A, CETN3, CHGA, DEF6, DEFB4A, EPB41, FAP, FASLG, FKBP2, FN1, FOXJ2, GIP, GSTA1, GSTO1, GUCA1A, H3C1, HAVCR1, HEBP1, IAPP, KCNE5, KIAA1549L, KLK13, KLKB1, KYAT3, MANBA, MAPKAPK2, MARK3, MATN3, MESD, MGAT4C, MLF1, MMP16, MSMB, MSMP, NAGK, NAPG, NCF2, NEO1, NPL, NT5M, NTM, PAWR, PCOLCE2, PDCD5, PIP, PRL, PTGR3, RARRES2, RASA1, RGMA, RGS18, SCARA5, SCN2B, SFTPD, SH2D1B, SIRPB1, SLIT2, SLITRK6, SPINK7, SULT2A1, SUMO3, TMEM106B, TNFRSF17, TOR1AIP1, UMOD, VAT1

Column: 5566180.f1.pdf-145-C1orf198
Genes (77): ADAMTS13, APEX1, ARG2, BPNT2, C1orf210, C5, C7, CA13, CAMP, CAPN2, CDH15, CHAD, CHST11, CNMD, CSMD2, CTSF, CTSV, CXCL12, DAPP1, DCUN1D3, DDOST, DEFB112, DEFB113, DNER, DUT, ECHS1, ECI1, EGFL6, FCN1, FER, FIS1, GLCE, GNMT, GPD1, GPX7, GUCA2B, HDHD3, HHIP, IL18R1, LAD1, LEMD1, LGALS9, MPZ, MSR1, MYBPC1, NGFR, NOTCH3, NSF, NTN4, OAF, OLFML3, PCDHGB1, PLAU, PLEK, PLG, PLXND1, PRDX1, PRKCB, RNASE6, SAT2, SCG3, SELPLG, SERPINA4, SERPINF1, SIRT2, SMPDL3A, SNAP29, TAPBP, TCN1, TEC, TF, TLN2, TNFRSF1B, UXS1, VASN, VIM, WARS1

Column: 5566180.f1.pdf-146-CCL23
Genes (77): A1BG, A4GNT, ACBD6, ACE, AGER, AIF1L, ARHGAP1, ARHGAP25, ARL5B, BET1L, BTN3A3, CAMK1, CD86, CDSN, CFHR2, CLEC12A, COL6A2, COMMD7, CPB2, CPT1B, CSF1R, CTRB1, CTSE, CYB5R3, DNAJB14, DTD2, FAM177A1, FAM20A, FN1, FOXO3, FSTL4, GZMB, HTATIP2, HTN3, ICAM1, IL22RA2, IL26, IL5RA, IL6ST, INHBA, ITIH1, ITIH5, ITLN1, JUND, LAG3, LGR5, LHB, MPO, NAAA, NCF1, NPPB, NT5E, PDLIM1, PEX14, PLG, PLXNA1, POSTN, PROC, PRR16, PSD2, RIGI, RPE, S100A7, SELENOW, SHBG, SIAE, SIGLEC5, SPINK6, SPINT1, STX7, TBXAS1, THBS4, TMPRSS6, TNNI2, TRIL, TTN, VWC2

Column: 5566180.f1.pdf-147-AIFM1
Genes (76): AAGAB, AGFG1, ANGPT2, ANGPTL3, ANK2, ARSA, B2M, BLVRB, C3, C5orf63, CA10, CA3, CALCB, CCDC50, CCL5, CD109, CD200, CLPS, CMPK1, COL13A1, COMMD1, CP, CSTL1, CTNNB1, CXCL12, DCTN2, DLG3, DMKN, DNAJC15, EBI3, ENOX2, FCRL3, FGF2, FOLR2, GALNT16, GAS1, GMPR, GNPNAT1, GOLM2, GPNMB, GRAMD1C, GSN, GSTT1, H1-10, H2BC21, HSPB1, IGFBP6, IL2RB, LMAN2L, LRPAP1, MINPP1, NTF3, NTNG1, PCDH10, PDE4A, PIGR, PLA2G7, PLA2R1, PLCG2, POFUT3, POLE3, PRSS22, PRSS27, QPCTL, SCARF1, SCT, SEMA3C, SIGLEC9, SNX4, SNX8, SOCS3, SRL, SYK, TFF3, TMEM132D, VPS26A

Column: 5566180.f1.pdf-148-NELL1_1
Genes (62): ADAMTSL1, AGO1, ARL11, ASPN, B2M, BRSK2, C1RL, CAMK2D, CD36, CD3E, CHST15, DNAJC30, ESAM, ETFA, FGL1, FJX1, GABARAPL2, GPC5, GUSB, GZMA, HTATIP2, ICAM5, IDI2, IL6R, IRF3, ISG15, L1CAM, LILRA3, LRRN1, LYPLAL1, MAP3K3, MGAT2, NPW, PAM, PCYOX1, PLAAT2, PNLIPRP1, PPP1R1A, PPT1, REG1A, REG3A, RELL2, REXO2, RPS6KB1, SHMT1, SMOC2, SRA1, SRGN, STAT6, STOML2, SYK, TDO2, TNFAIP3, TNFSF13B, TP53, TTL, UGT1A1, USP25, VAMP7, VEGFA, VPS29, XRCC4

Column: 5566180.f1.pdf-149-Unnamed_2
Genes (9): ABO, BCAT2, CALCOCO2, IRAG1, KLC1, MPO, NSF, PCNP, STAT3

Column: 5566180.f1.pdf-154-Unnamed_3
Genes (12): ADGRF5, C1GALT1C1, CD209, ENTPD5, FAM3D, FCRL3, ICAM1, ICAM5, SELE, SELL, SFTPD, TIE1
